Source: Rummagene, which extracts columns of genes from supplementary tables. Genes are given as human symbols even where the study used another organism, and not in the table's order.

Genes (71): ARHGAP15, B2M, BACH2, BLNK, BMP10, BMP2, BMP8A, BMPER, BTLA, CCL16, CCL17, CCL27, CCL5, CCL7, CCR5, CCRL2, CD1A, CD2, CD3G, CD4, CD40, CD83, CD8A, CLEC4C, CMA1, CXCL1, CXCL10, DDX4, ERI1, EVI2B, GIMAP6, GPR146, HFE, HHLA2, HLA-E, ICOS, IDO1, IFNA4, IFNA8, IFNG, IKZF1, IL10, IL12RB2, IL13, IL16, IL17RB, IL1RAPL2, IL1RN, IL20, IL2RG, IL3, IL36G, IL36RN, ITGA2, ITM2C, KLHL6, KLRC1, LAX1, NCF4, NDFIP2, PDCD1, PMCH, PRF1, SOCS2, STAT1, TNFRSF10A, TNFRSF18, TNFRSF4, TNFSF14, VSIR, VTCN1
Column: Table1.xls-Table2_immune_29_immune_cell_ty-Unnamed_1
Caption: Click here for additional data file

Genes (66): BANK1, CCL22, CCL3, CCL4, CCL5, CCR3, CD160, CD19, CD1E, CD226, CD244, CD274, CD38, CD58, CD68, CXCL11, CXCL13, CXCL14, CXCR3, DOCK2, ETV7, GZMA, HLA-A, HLA-B, HSD17B11, HSDL2, IFIT1, IFIT3, IFNA10, IFNA7, IFNK, IL15RA, IL17REL, IL18, IL18BP, IL1R1, IL2RB, IL34, IL37, IL3RA, IL7, KLRF1, LAG3, LAIR1, LAIR2, LAMP3, MFNG, MS4A2, MX1, NLRC3, PLA2G2D, PLAT, PLEK, PRKCB, PVRIG, SELP, SLAMF6, TBX21, TMPRSS6, TMT1A, TNFRSF13B, TNFRSF25, TPO, TRAF3, VSIR, ZBTB38
Column: Table1.xls-Table2_immune_29_immune_cell_ty-Unnamed_2
Caption: Click here for additional data file

Genes (66): AHR, BCL2L1, BLK, BMP4, BMP8B, CCL1, CCL28, CCL3L1, CCND1, CCR2, CCR9, CD160, CD209, CD27, CD274, CD3E, CD40, CD44, CD70, CD8B, CFHR1, CLEC5A, CTLA4, CTSC, CXCR4, CXCR5, EPOR, GIMAP5, GZMB, GZMK, HLA-C, HLA-DRB5, HMOX1, HTATIP2, IFIT2, IFNA2, IFNB1, IFNW1, IL12A, IL20RA, IL21R, IL22, ILF3, KDM6B, KSR1, LCK, LGALS9, MS4A1, NAB1, NFAT5, NOX1, PIK3CD, PRF1, RETNLB, SMAD2, TAP1, TGFB1, TGFB2, TGFBR1, TGFBR2, THEMIS2, TNFAIP2, TNFRSF21, TNFRSF8, TNFSF11, TPSAB1
Column: Table1.xls-Table2_immune_29_immune_cell_ty-Unnamed_3
Caption: Click here for additional data file

Genes (58): BMPR1B, BTLA, CCL13, CCL2, CCL20, CCL24, CD244, CD276, CD28, CSF1R, CXCL10, CXCL2, CXCL3, CXCL8, CXCR6, CYBB, FKBP1A, GIMAP4, GLYR1, GPR18, HAVCR2, HLA-DOA, HS3ST3B1, ICOSLG, IFIT2, IFIT3, IFITM3, IFNA5, IFNAR1, IFNG, IL10RB, IL17B, IL1R2, IL2, IL3RA, IL7R, ILDR2, LAPTM4B, LGMN, LPXN, MEGF9, PARVG, PDCD1LG2, PTPRC, RRAGB, SELPLG, SIT1, SLAMF1, SSH1, STAT4, TNFRSF19, TNFRSF9, TNFSF15, TNFSF18, TNFSF4, TRAF3IP3, XCL2, ZNF282
Column: Table1.xls-Table2_immune_29_immune_cell_ty-Unnamed_4
Caption: Click here for additional data file

Genes (56): ACSL4, BMP3, BMP6, BMP7, CADM1, CCL14, CD27, CD274, CD38, CD40LG, CD79A, CD86, CXCL13, FUCA1, GATA3, HLA-DPB1, HLA-DQB1, ICOS, IFFO1, IFNA1, IFNA21, IFNAR2, IL19, IL1B, IL21, IL22RA2, IL24, IL2RG, IL5, IRF7, ISG15, LAYN, MAGEH1, MNDA, MS4A6A, NECTIN3, PLAC8, PLAUR, SLAMF1, SPNS1, TARP, TBC1D10C, TFRC, TGFB1I1, TIGIT, TIRAP, TNFRSF12A, TNFRSF14, TNFRSF18, TNFRSF1B, TNFRSF4, TNFRSF9, TNFSF13, TNFSF13B, TNFSF14, XCL1
Column: Table1.xls-Table2_immune_29_immune_cell_ty-Unnamed_5
Caption: Click here for additional data file

Genes (56): AIM2, BTLA, BTNL2, CCL17, CCL18, CCL21, CCR2, CCR4, CCR8, CD48, CD52, CD79A, CD79B, CD80, CFH, CHRNA6, CTLA4, CX3CL1, CXCL9, F5, GPNMB, GPR171, HCST, HLA-DQB2, HLA-DRA, ICOS, IDO2, IFNA14, IFNGR1, IL12RB2, IL17F, IL18RAP, IL1A, IL1R1, IL1R2, IL1RAP, IL23R, IL26, IL31RA, IL33, IL6ST, ILF2, ILKAP, IRF8, ISG20, JAK1, MAL, NCKAP1L, NLRP12, OAS2, RNF145, TGFBR3, TIPE2, TNFRSF14, TNFSF14, TNFSF18
Column: Table1.xls-Table2_immune_29_immune_cell_ty-Unnamed_6
Caption: Click here for additional data file

Genes (54): ACP5, ARHGAP30, BATF, BMP15, BMP2K, BMP5, CCL8, CD247, CD276, CX3CR1, CXCL13, CXCL9, ENTPD1, FCRL1, FCRL3, GNLY, HAVCR2, HCLS1, HLA-DQA2, HS3ST2, IFNA16, IFNL1, IL11RA, IL12RB2, IL18R1, IL20RB, IL23A, IL26, IL27RA, IL2RA, IL4, IL7R, IL9R, LGALS9, LILRA4, LILRB1, LTA, MMP7, MX1, NETO2, P2RY8, PADI4, PDCD1LG2, PTGES, PTPRCAP, REL, SLAMF1, TGFBI, TIGIT, TNFAIP6, TNFSF15, VDR, VSIR, XCL2
Column: Table1.xls-Table2_immune_29_immune_cell_ty-Unnamed_7
Caption: Click here for additional data file

Genes (54): ADAT2, ARHGAP9, CASP1, CCL1, CCL11, CCL23, CCR10, CCR8, CD200R1, CD40, CHST7, CLEC2D, CORO1A, CSF2, CSF2RB, CXCR2, CXCR3, DOK2, EVI2B, FCRL3, GZMB, HLA-DQA1, ICAM1, IFNL2, IFNLR1, IL10RA, IL12B, IL15, IL16, IL1RAPL1, IL32, IL5RA, KLRD1, LAG3, LAX1, LCP2, LEPROT, LGMN, MX2, OAS3, PHEX, SASH3, SELL, SLC35F2, TBX21, TIGIT, TMIGD2, TNF, TNFAIP8, TNFRSF10B, TNFRSF12A, TNFRSF18, TNFSF10, TNFSF18
Column: Table1.xls-Table2_immune_29_immune_cell_ty-Unnamed_8
Caption: Click here for additional data file

Genes (53): ADPRH, ARHGAP25, BMP1, CCL22, CD2, CD28, CD3D, CD44, CD6, CD70, CHST2, CSF2RB, CXCR6, DOCK11, GCNT1, HLA-A, HLA-F, HVCN1, IFNA17, IFNE, IFNG, IL17RA, IL21R, IL27, IL33R, IL36A, IL4I1, IL4R, IL6, ILDR1, IRF4, ITK, LAIR1, MMP9, MX2, PLD4, RSAD2, SCARB1, SSTR3, TGFA, THADA, TNFRSF10C, TNFRSF10D, TNFRSF11A, TNFRSF25, TNFRSF4, TNFRSF8, TNFSF12, TNFSF4, TNFSF8, TNFSF9, TRANK1, VAMP5
Column: Table1.xls-Table2_immune_29_immune_cell_ty-Unnamed_9
Caption: Click here for additional data file

Genes (53): AHCYL1, CCL3L3, CCL5, CCR1, CCR6, CD14, CD177, CD200, CD27, CD48, CD53, CSF2, CSF3, CSF3R, CTLA4, CXCL5, CXCL9, EPO, HLA-DMA, HLA-G, IFNGR2, IL10RA, IL12A, IL12RB1, IL22RA1, IL33, IL36B, IL36R, IL6R, ILK, KLRK1, LAT, MZB1, PAG1, PPARG, PRKCQ, PTCRA, PTPRJ, RALGPS2, STAT4, TCL1A, TIGIT, TM4SF19, TMEM184C, TNFAIP3, TNFRSF13C, TNFRSF18, TNFRSF4, TNFRSF6B, TNFSF10, TNFSF14, TNFSF8, TNFSF9
Column: Table1.xls-Table2_immune_29_immune_cell_ty-Unnamed_10
Caption: Click here for additional data file

Genes (48): ADORA2A, ANKRD10, ANXA1, BMPR1A, BMPR2, BST2, CCL25, CCL26, CCL4L1, CCR7, CD8A, CSF1, CXCL12, CXCL6, CYBB, FCRL5, GIMAP7, GPSM3, GRSF1, HLA-DMB, HLA-DOB, ICOSLG, IKZF2, IL11, IL12B, IL13RA2, IL17RC, IL17RD, IL1RN, IL38, LY75, NFE2L3, NRP1, PAX5, PLA2G2A, RIPOR2, SELL, SH2D1A, TGFB3, TGFBRAP1, TNFRSF17, TNFRSF1A, TNFRSF25, TNFRSF8, TNFSF12-TNFSF13, TNFSF9, TRAT1, XCL1
Column: Table1.xls-Table2_immune_29_immune_cell_ty-Unnamed_11
Caption: Click here for additional data file

Genes (45): ACAP1, CCL15, CCR7, CD274, CD40LG, CD86, CSF1, CSF2RA, CSF2RB, CST7, CXCL10, CXCL16, CXCL17, CXCR1, CXCR5, FYB1, HACL2, HLA-DPA1, HLA-DRB1, IFIT1, IFNA13, IFNL3, IL13RA1, IL17C, IL17D, IL17RE, IL25, INPP5D, IRF1, ITGA4, KIR3DL1, LIMA1, LY9, MPEG1, NOCT, NPTN, OAS1, SIRPG, STK10, TIPE1, TIPE3, TLR2, TNFAIP1, TNFRSF11B, TNFRSF9
Column: Table1.xls-Table2_immune_29_immune_cell_ty-Unnamed_12
Caption: Click here for additional data file

Paper: PMC8363306
